Paper: PMC13550029
Gene lists read by software from the paper's tables and supplementary files (Rummagene). Names were converted to human gene symbols, whatever the organism studied; row order is not kept.

Column: v1.xml-Table_5-Gene
Genes (7): ADIPOQ CD44 CEBPA FABP4 S100A4 TBP THY1
